Paper: PMC9258700
Source: Rummagene, which extracts columns of genes from supplementary tables. Genes are given as human symbols even where the study used another organism, and not in the table's order.

Column: JCMM-26-3760.nxml--Hub_genes
Caption: compounds by molecular docking verification. Meanwhile, the docking affinity values revealed by Autodock Vina 3**2**  Outcomes of 13 hub genes and compounds of Thunb molecular dockingAKT1IL6VEGFAJUNPTGS2−6.73−6.34MYCCXCL8MMP9CASP3IL1BCCL2INSRGSK3B
Genes (13): JUN AKT1 PTGS2 CASP3 IL1B VEGFA MYC INSR GSK3B CXCL8 IL6 CCL2 MMP9
